Paper: PMC10815072
Source: Rummagene, which extracts columns of genes from supplementary tables. Genes are given as human symbols even where the study used another organism, and not in the table's order.

Column: ijms-25-00707.nxml-Table_1-Gene_ID
Genes (26): ACBD7, ALAD, AQP1, BCAS1, CP, CTNNA3, ELOVL7, ETNPPL, FAM107A, FAT3, IRAG1, MBP, MLC1, MOBP, MT-CO1, MT-CYB, PAIP2B, PAQR6, PLAAT3, PPDPF, PPP1R1B, SCARA3, SEPTIN4, TAGLN, TP53INP2, TSC22D4

Column: ijms-25-00707.nxml-Table_1-Gene_ID_1
Genes (27): AGT, AHCYL1, ATP1B2, CNP, CST3, DAAM2, EPAS1, FADS2, FAR1, GFAP, HEPACAM, HIPK2, MAP4, MAP4K4, MTURN, NDRG2, NFIX, PADI2, PHLDB1, PKP4, RHOBTB3, SHTN1, SLC1A2, SPARCL1, TXNIP, WNK1, ZEB2

Column: ijms-25-00707.nxml-Table_2-Gene_ID
Genes (17): AMPH, COLGALT1, CRCP, GPR34, GUCY1B1, HS6ST3, IL10RA, INA, L1CAM, PRDM11, PTPRT, RCSD1, SCN8A, SLC5A3, SRGN, VSNL1, ZNF618

Column: ijms-25-00707.nxml-Table_2-Gene_ID_1
Genes (15): ARHGDIB, BSN, DNAJC5, DYNLL1, FYB1, GABARAPL1, GNB5, HSPH1, NAA30, QDPR, SLC38A2, SLC8A1, SPP1, TNPO1, YWHAG
